Paper: PMC6555133
Gene lists read by software from the paper's tables and supplementary files (Rummagene). Names were converted to human gene symbols, whatever the organism studied; row order is not kept.

Column: Data_Sheet_1.CSV--row_names_tT
Caption: 161 DEGs (92 upregulated and 69 downregulated in PNI samples in TCGA) were identified (**Supplementary Data Sheet 1**)  DEGs identified by the “limma” R package between patients with PNI and patients without PNI in TCGA  Click here for additional data file
Genes (146): IL36A MYL1 MYH3 CNGB1 CACNA1B SMIM10L2A RIPPLY2 PTH2R MYPN TRIM63 WIF1 JPH2 CACNG6 GLB1L2 SPRR3 ARK2C CAV3 YBX2 ARPP21 UGT1A7 CCDC187 ROS1 XIRP1 TOX3 ZFR2 NPPC MYBPC1 CAVIN4 KRT13 COL11A1 CHGB NEB RNF183 SGCA ARHGEF26 TRIML2 POPDC3 TRIM54 KANK4 LMOD2 MMP10 WNK2 GPHA2 PLAC8 SCGB1D2 PNLIPRP3 TMPRSS2 MYH7 PRKAG3 MYMK GARIN1B MYL2 ATP1B4 ZNF541 MUC4 KLHL41 FLNC SLITRK6 CHRND LMOD3 FOXJ1 RBM24 INHBA OCA2 FLRT3 APOBEC2 KRT75 MYL11 TSPY8 TNNC1 ARSI SOX21 FGF3 TNNI1 CACNA1S DES MYF6 MYBPH TCAP FAM3B GHRH LCN12 MAP7D2 SLN MYBPC2 MMP13 TDRD5 MYO3A TRPV6 MYOG SMPX CASQ2 UGT1A6 ANKRD1 TNNT3 CHRNA1 MROH2A HS3ST4 CCDC160 SULT4A1 UPK1B NOS2 ATP13A4 MYOT CSRP3 PPP1R27 ADAMTS15 FUT6 TAC3 TRDN PTX4 UNC45B BLK TMPRSS11A CHRNG TLL1 CACNG1 ACTC1 CYP4F12 MYH8 NKX2-3 MB MPPED1 COX6A2 MMP1 ACTN2 SPOCK1 MYF5 ATP1A2 CEACAM5 MYL4 MYH1 HSPB7 STAG3 SOX2 CKM SCN4A TNNC2 HLF GLS2 MYOZ2 MYH6 HRC ACTA1 XIRP2 MFAP5

Column: Data_Sheet_3.CSV--fromNode
Caption: genes. The weighted coexpression network of the brown module is shown in Figures 6A,B (**Supplementary Data Sheet 3**)  Relationships among genes in the brown module. The coexpression network was visualized in Cytoscape  Click here for additional data file
Genes (333): PEA15 SELENON PTX3 RHOV C1QTNF6 CCN1 MICAL2 LRP1 EGR2 ABL1 GFPT2 GPX7 COL11A1 VIM SDC2 COL5A3 TUBA1A GLIPR1 ANPEP GLIS2 CREB3L1 OLFML3 RRBP1 KIRREL1 TNS1 AKAP12 FBXO46 NRP2 LAMA4 C1QTNF3 GOLM1 PRAF2 RGS16 LAPTM4A KDELR3 EPYC FIBIN RAI14 VAT1 FKBP9 PLXDC2 SOD3 NAGA PHLDA2 DRAM1 MPHOSPH6 C5AR1 CCDC71L THBS3 MFAP5 WIPI1 FBLN1 DPT BAIAP2 ANXA6 SLC39A14 NREP WIPF1 PECAM1 CMTM3 PLPPR2 FMOD CH25H CUL7 TTYH3 LUM FNDC3B ARF4 PLXND1 P3H1 S100A16 MRC2 PLVAP FAP GPR137B LPAR1 PLOD1 CHSY1 NNMT GPC4 F13A1 POSTN APOD MMP13 NLGN2 MAGED1 PDGFB SOX15 LAMC1 COL12A1 PLOD2 GJB5 PALM KDELR2 SCARF2 TIMP1 AXL RFLNB IGFBP7 HEG1 PDGFRL CHI3L1 MYL9 CCN4 HTRA3 KLF9 LRRC17 ANGPTL2 ITGA11 SMAD7 PBXIP1 CNN1 MMP14 GNS RIPOR1 CYB5R3 CREB3L2 TOX2 COL15A1 COL1A1 TMEM214 NCOR2 FBLN2 MAGEH1 DIO2 GGT5 PAPSS2 COL6A2 RCN3 COL1A2 CYP1B1 TAGLN TMEM184B KLF2 LOX TMEM119 HEXB SNX9 EDIL3 MSC PAM SPARCL1 EMP3 TMEM204 GNA12 SERBP1 EPS8L2 LAMB2 P3H4 A2M TMEM263 MFAP2 FNDC1 CCDC80 COL10A1 NID1 CD63 THBS2 MEDAG ADAMTS2 LGALS1 GPX8 PRELP CHPF GNAI2 AQP1 SPARC CGB5 TPM1 LOXL2 S100A14 CTHRC1 ITGB5 ADAM12 CRISPLD2 NRP1 BGN DCN ACTG2 SLC2A3 SLC40A1 FAM114A1 PRRX1 CTSO C1QTNF1 TNS3 CCL22 COL5A1 LAMP5 UBTD1 WBP1L TGFB3 LIF MLLT11 NEK6 DAB2 LHFPL6 BMP1 EIF4A3 FILIP1L MGAT1 COL6A1 SULF1 PHETA2 SFRP2 CPXM2 MMP11 SPOCK1 EFEMP2 PMP22 CSRP1 MMP2 PLBD2 LRRC15 MYADM CTSK ACTA2 VCAN SMPD1 MMP9 ASPN ANTXR1 THBS4 KDF1 GREM1 COLGALT1 FZD1 CAVIN3 IL1R1 SPON1 EMILIN1 ENG FN1 ARL4C CPQ NDN WWTR1 COL5A2 IGFBP4 TIMP2 FSTL1 LAMB1 COMP MXRA7 DPYSL3 F2R HERPUD1 HSPG2 CD99 SH3PXD2B F2RL2 PXDN SRPX2 LPL LRRC32 RARRES2 S100A11 VWF TNFAIP6 SLC39A13 MRC1 KCTD12 CRTAP C11orf96 OLFML2B GLG1 COL18A1 CD248 SCG2 TPST1 COL16A1 LTBP3 GADD45B MXRA5 GNA15 THY1 RTL8C RAPGEF1 CGB3 PLPP4 SCARB2 RGS5 MXRA8 MFGE8 HTRA1 ERLEC1 COL8A2 PTK7 CLEC11A CCN2 PDGFC COL8A1 ARMCX1 COL4A2 MAN2B1 CXCL12 CD93 CDH11 ALDH1B1 GAS1 CERCAM APLNR C11orf24 C1R RHOQ CALU SERPINH1 COL6A3 PCOLCE CTSZ CYBRD1 MEGF6 CSGALNACT2 COL14A1 CNN3 MAGED2 SFRP4 GASK1B GJB3 UNC5B GEM FBN1 LOXL1 MARCKS COL4A1 PDGFRB FOLR2 CALD1 FKBP10 DPYSL2 ISLR SPON2 EID1

Column: Data_Sheet_3.CSV--toNode
Genes (332): GPX8 CTSK FOLR2 APLNR MAGEH1 FN1 ERLEC1 ITGB5 RRBP1 PHLDA2 CCL22 MXRA5 LGALS1 KCTD12 HEG1 THBS3 EMILIN1 ANXA6 PCOLCE PECAM1 PDGFRB THY1 HTRA1 MAN2B1 BAIAP2 C5AR1 CLEC11A CCN1 LAMC1 MFGE8 COMP PLXDC2 OLFML3 IL1R1 ASPN WBP1L PLPP4 CREB3L1 CTSO PLOD1 GJB3 PAPSS2 LIF SLC39A13 TMEM119 ARMCX1 SERPINH1 LPL MXRA8 AKAP12 COL5A3 MFAP2 GGT5 SPARCL1 C1R SMAD7 SCG2 SELENON GNA15 CCN2 ABL1 COL1A1 LRRC32 GREM1 CYBRD1 COL12A1 FZD1 RFLNB COL15A1 NID1 FBXO46 MARCKS GOLM1 SPARC LUM TGOLN2 TIMP2 RCN3 RGS16 LAMB2 CHI3L1 LRRC17 BHLHE41 BGN MMP2 PLBD2 CD63 VCAN CTSZ SNX9 GADD45B EPS8L2 NDN LOXL1 IGFBP4 TNFAIP6 PLXND1 GPR137B CPXM2 GJB5 FNDC1 SFRP2 PTX3 VIM VWF FKBP9 KDF1 PDGFRL PAM DCN F2RL2 P3H1 CD93 SDC2 HEXB FILIP1L EGR2 P3H4 FNDC3B NREP TMEM263 COL18A1 CREB3L2 CUL7 RGS5 DPYSL3 HSPG2 COL4A1 PDGFC TPM1 KLF2 AXL CGB3 TOX2 KDELR2 SELE SPON2 GLG1 SLC2A3 LPAR1 GIPC1 EFEMP2 SLC40A1 THBS4 ADAM12 ARL4C PRRX1 NAGA PRAF2 EID1 CHSY1 FBLN2 CDH11 TAGLN SCARB2 SMPD1 ANGPTL2 ITGA11 GNAI2 RAI14 CXCL12 S100A11 ENG COL5A1 TRAM2 COL6A2 HTRA3 PLPPR2 F13A1 MMP11 LHFPL6 COL1A2 DIO2 PTK7 CYP1B1 APOD PALM DAB2 LAPTM4A GNS CHPF CCDC80 ARL4D TMEM204 CYB5R3 COL4A2 CALU MAGED1 COL6A3 MMP14 DPYSL2 TTYH3 IGFBP7 AQP1 ANTXR1 COL16A1 KLF9 RTL8C CD248 PMP22 LAMP5 MLLT11 ANPEP PHETA2 C1QTNF6 ATP6AP2 MYADM SRPX2 SPOCK1 COL6A1 FBLN1 RHOQ S100A14 WWTR1 MICAL2 C11orf24 OLFML2B CRISPLD2 EPYC FIBIN ALDH1B1 RIPOR1 MRC2 CH25H KDELR3 PLVAP ADAMTS2 TNS1 FAP COL8A2 PXDN MMP9 MEDAG SPON1 EIF4A3 SLC39A14 RARRES2 SH3PXD2B NRP2 LAMB1 CD99 GPC4 GAS1 MMP13 SULF1 COLGALT1 ARF4 C11orf96 SOX15 FKBP10 BMP1 LOXL2 CSGALNACT2 SERBP1 TMEM184B PRELP PEA15 FBN1 FAM114A1 A2M COL8A1 CAVIN3 LAMA4 SOD3 NCOR2 LBH ACTG2 SFRP4 FSTL1 DEPP1 CMTM3 MSC F2R LTBP3 TMEM214 DPT CGB5 CCN4 LRP1 MGAT1 TGFB3 PBXIP1 GLIS2 CERCAM PDGFB TUBA1A MAGED2 GASK1B UBTD1 ACTA2 GEM MFAP5 POSTN VAT1 DRAM1 COL11A1 RHOV NRP1 TNS3 SCARF2 GFPT2 NEK6 GPX7 CNN1 S100A16 GLIPR1 CPQ C1QTNF1 ISLR MEGF6 NNMT WIPF1 CNN3 TIMP1 MYL9 COL10A1 EDIL3 TPST1 MRC1 CALD1 LOX LRRC15 C1QTNF3 MXRA7 KIRREL1 CTHRC1 THBS2 COL5A2 FMOD WIPI1 PLOD2 CSRP1
